Source: Rummagene, which extracts columns of genes from supplementary tables. Genes are given as human symbols even where the study used another organism, and not in the table's order.

Genes (12): TTC8 ARL6 TRIM32 BBS7 BBS12 BBS5 BBS9 BBS1 BBS2 MKKS BBS10 BBS4
Column: v1.xml-Table_1-Locus

Paper: PMC3115203
